Paper: PMC5650274
Gene lists read by software from the paper's tables and supplementary files (Rummagene). Names were converted to human gene symbols, whatever the organism studied; row order is not kept.

Column: oncotarget-08-73448-s004.xlsx-Gene_Set-Supplementary_Table_S3_Gene_Analytics_of_DE_genes_downregulated_upon_BORIS_KD
Caption: cluster (Figure 1D), only TFPI and PTPRC were assigned to a biological process pathway (**Supplementary Table S3**)
Genes (144): SYK ZNF71 CEBPA GPR3 SOD3 CD9 CD164 CLEC11A ACSM3 GLUD2 APOL2 NUPR1 SAMSN1 MS4A3 COL1A1 TP53I3 UNC5B HSD11B2 LHX3 FN1 TMEM150A EXOC6 PNISR NOSTRIN OAS3 ELMO1 HCLS1 MUC4 PTPRC SLC22A15 TMEM92 SPTBN4 NXPH4 ITIH5 ZNF528 LRCH2 VIM ARHGEF16 VSIR SETD7 ALPK1 ARB2A HAPLN2 NR4A1 HSPA13 CCRL2 GPRC5C ESAM CASZ1 GAL3ST1 SDC2 CLGN MARCKS HEY2 ZNF329 BEX2 PGLYRP4 FAM107B MAGEA1 DOCK11 PPFIBP2 SERPINC1 DLX2 PCDH10 MED24 COL6A2 DLL4 SNCA COL6A3 OAF ZNF512 HOXC12 TFRC CYFIP2 SLC38A2 ZNF844 ANPEP KCNC3 KLHL6 EFEMP1 FEV CTCFL CD69 LIPG TRAPPC14 ZNF850 ENC1 PGLYRP3 DIRAS3 ACP5 NRGN IFI6 PRSS21 ASIC1 ITPR2 ARIH1 MS4A4A BCLAF1 ASAP3 COBL CCNYL1 KCNG1 NAV2 S1PR3 RNASE1 ZNF229 PRKAG2 PAX6 L1CAM RNF144A PTGER1 APOE TLCD5 NAA11 ARHGDIB CSTA TMC7 SPRR2D SYF2 SP6 C3orf80 KLHDC7B KIF5A FOXO6 FAM43A NNMT CHRM4 ADCY6 KCNJ11 TP53I11 COL1A2 RASGRP3 VCX3A CHST3 TFPI CECR2 FERMT2 LIN28B BEND7 SP110 DCAF4L2 NEFH ZNF875 ACVRL1

Column: oncotarget-08-73448-s004.xlsx-Diseases-Unnamed_8
Caption: cluster (Figure 1D), only TFPI and PTPRC were assigned to a biological process pathway (**Supplementary Table S3**)
Genes (35): KIF5A EFEMP1 DLL4 CHST3 SERPINC1 ITPR2 GAL3ST1 APOL2 APOE KCNC3 CSTA ACVRL1 LIN28B L1CAM ADCY6 COL6A2 TFRC PTPRC NEFH PRKAG2 SNCA MARCKS HSD11B2 ACSM3 LHX3 SP110 COL1A2 KCNJ11 VIM ACP5 CEBPA PAX6 GLUD2 FN1 COL1A1

Column: oncotarget-08-73448-s003.xlsx-Gene_Set-Supplementary_Table_S2_Gene_Analytics_of_DE_genes_upregulated_upon_BORIS_KD; oncotarget-08-73448-s002.xlsx-Up_set-UP_85
Caption: individual top scoring genes, one can pinpoint some indicative pathways upregulated by BORIS KD (**Supplementary Table S2**)
Genes (79): DGAT1 GFOD1 TRMT2A HBE1 NDUFS2 IL10RA NDRG2 TOMM40L SLC25A1 UTRN LDHD LIN28A CISH CDCA7L GUK1 PIM1 CA2 TMEM129 HYAL1 PASD1 CFAP95 PDE2A CR2 HBG2 DES SLC6A6 TMEM42 MPC2 FOXA2 SOX6 F11R RHOB OSGIN1 TSPAN6 SLC44A1 HAND2 NINJ1 PTPN7 CHRD HDAC9 CNTNAP3B TRPM4 SULT1A1 HBG1 ALDOC PRSS8 SLC16A9 REEP6 FGGY TNFRSF21 SPTB ABCB6 PLCD1 IL40 TBX15 SIAH2 SNCG GABRG1 STS TWIST1 RIPOR3 APBB2 TMEM139 MAGEA4 SLC6A8 HBA1 UBA7 ALDH1L1 AKR1B1 GDF2 CTAG2 HBA2 MED25 NFE2 HBZ SLC26A6 S100A16 TSKS EEF1A2

Column: oncotarget-08-73448-s003.xlsx-Diseases-Unnamed_8
Caption: individual top scoring genes, one can pinpoint some indicative pathways upregulated by BORIS KD (**Supplementary Table S2**)
Genes (24): SPTB EEF1A2 TWIST1 STS UTRN SLC6A8 TRPM4 GDF2 DES SLC25A1 HBG2 IL10RA HYAL1 HBA2 DGAT1 MED25 PLCD1 CR2 NDUFS2 CA2 RHOB HDAC9 ABCB6 TBX15

Column: oncotarget-08-73448-s002.xlsx-Down_set-Supplementary_Table_S1_Significant_DE_genes_upon_BORIS_KD
Caption: > 0.4, and 85 were significantly upregulated (Cufflinks q-value < 0.05, log2(fold) < -0.4) (**Supplementary Table 1**)
Genes (141): KLHL6 DLX2 CLEC11A ARHGEF16 RNASE1 CLGN SAMSN1 ASAP3 MAGEA1 DLL4 SPTBN4 SLC22A15 MARCKS CCRL2 SERPINC1 COL1A1 TRAPPC14 BCLAF1 COBL GAL3ST1 FOXO6 FN1 NR4A1 TMEM150A CHRM4 DCAF4L2 SYF2 NNMT FEV LHX3 KLHDC7B PRKAG2 ZNF850 CTCFL ZNF329 CD164 APOL2 FAM43A ZNF512 SP110 TLCD5 C3orf80 ZNF71 TMEM92 TFRC DOCK11 ASIC1 PTPRC IFI6 HSPA13 SETD7 SLC38A2 VIM HEY2 NOSTRIN CD69 NAV2 FERMT2 SDC2 NEFH CECR2 UNC5B CYFIP2 ANPEP COL6A3 ACSM3 ITIH5 PTGER1 VSIR TMC7 ARHGDIB CHST3 NAA11 VCX3A PNISR ZNF528 GPR3 SYK DIRAS3 BEND7 CD9 CSTA LRCH2 HAPLN2 SOD3 GLUD2 MS4A3 PCDH10 KCNG1 NRGN PAX6 ESAM CCNYL1 HOXC12 ARIH1 CEBPA LIPG BEX2 COL1A2 OAF SPRR2D ELMO1 ALPK1 ZNF844 TP53I11 FAM107B ARB2A RASGRP3 ZNF229 ITPR2 KIF5A MS4A4A MED24 EFEMP1 MUC4 ZNF875 EXOC6 RNF144A SNCA HCLS1 LIN28B TP53I3 SP6 ACP5 CASZ1 ADCY6 S1PR3 COL6A2 PRSS21 HSD11B2 KCNC3 KCNJ11 APOE GPRC5C ENC1 OAS3 TFPI ACVRL1 NXPH4 NUPR1 L1CAM
